Gene lists read by software from the paper's tables and supplementary files (Rummagene). Names were converted to human gene symbols, whatever the organism studied; row order is not kept.

Genes (224): E2F8, CD48, CDKN2A, CD55, IL4R, IL27RA, E2F3, S100P, CDK16, CDK2AP2, IL1RAP, CDC42, IL18R1, CDC25B, TNFAIP3, TNFRSF21, IL17RD, CD47, S100A4, IL34, CD9, IL33, CD1E, ILDR2, TNFRSF10D, CDK6, HLA-A, IL10RA, IL13, IL21R, IL17RA, CDK4, HLA-DQA2, CD1C, CDK2AP1, IL1R1, IL1B, CD6, CDK7, HLA-DQB1, PIK3CA, TNFRSF1B, PIK3CG, ILDR1, CD40LG, CDKN2AIP, IL12A, IL7, IL33R, IL17RC, TNFSF15, CD53, IL13RA1, CD302, CDK17, CDKN3, IFNAR1, TNFRSF8, TNFRSF10B, IFNG, TNFRSF1A, CD82, IL17D, HLA-DRB5, HLA-DRB1, PIK3CB, HFE, TNFRSF11A, CDKL5, CD38, IL18, IL22RA1, CD248, CD163, CDC42BPB, IL1RAPL1, IL6R, IL2RB, IL11RA, IL36R, IL31RA, CD200R1, IL11, TNFSF11, CD46, TNFAIP1, S100A13, IL18BP, HLA-E, CDH1, CD34, CD5, IL20RA, CDK9, CD37, S100A7A, CDC42EP1, CD59, CD2, TGFBR2, TNFSF8, CD74, CDK2, CDC42BPG, CDK13, TNFSF18, S100A9, TNFSF10, CD58, TNF, S100A7, S100A1, PIK3C2B, CD4, CDK5RAP1, HLA-DQA1, CD274, IL10RB, TNFSF13B, S100A14, TNFSF14, IL16, CDK5RAP2, IL26, HLA-DRA, TGFBRAP1, IL7R, IL17RB, CDKN2C, IL5RA, TIPE1, IFNLR1, TNFSF4, HLA-DMB, IL23A, CD44, MITF, IL1A, PIK3C2G, TGFB3, TNFSF13, TNFRSF12A, IL10, CD164, IFNGR2, TNFRSF9, HLA-DMA, CD2BP2, TNFRSF18, CD8B, IL6ST, IL6, CD209, CDK5, S100A8, HLA-DOA, CDK11B, TNFSF12, TGFA, TNFAIP8, CDC25A, CDKAL1, TNFSF9, CD2AP, IL12B, S100A3, HLA-B, TNFRSF13C, CDK20, TNFRSF14, HLA-DPA1, E2F5, E2F4, TNFRSF25, CD226, CD69, CD151, TNFAIP2, TNFRSF11B, IL3RA, CD52, TIPE3, S100A6, S100A2, CD81, IL23R, CD36, IL36B, S100A10, PIK3C2A, TGFBR1, HLA-F, CD68, E2F6, IL20RB, TGFBI, CDK5RAP3, CDC40, TIPE2, CD300E, CDK12, CD207, IL2RG, CDK1, S100PBP, TNFRSF6B, HLA-DPB1, TGFB2, S100B, HLA-C, TNFRSF10A, IL2, CDK11A, IL18RAP, IL32, TGFB1, TGFBR3, TGFB1I1, IL15RA, PIK3C3, CDK10, IL2RA, TNFRSF19, PIK3R6
Column: JDE-51--s001.xlsx-Total_Log_值-Supplementary_Table_S1_Transcriptome_analysis_of_non-acral_cutaneous_melanoma-tumor_tissue_NAM_and_Acral_cutaneous_melanoma-tumor_tissue_AM_Log_FPKM

Paper: PMC11484150
